Gene lists read by software from the paper's tables and supplementary files (Rummagene). Names were converted to human gene symbols, whatever the organism studied; row order is not kept.

Genes (13): CD274 SELL CXCR1 CD63 FUT4 CR1 NCAM1 CEACAM8 CD86 C5AR1 ELANE CD14 PTPRC
Column: 41598_2019_39726_MOESM1_ESM.docx-0-Antibody
Caption: 10 min on ice in the dark followed by labeling antibodies listed in Table **E1**  Supplementary Data

Paper: PMC6393569
